Paper: PMC8442321
Source: Rummagene, which extracts columns of genes from supplementary tables. Genes are given as human symbols even where the study used another organism, and not in the table's order.

Column: 12885_2021_8763_MOESM7_ESM.docx-0-SLC2A1_co-expressed_genes
Caption: and the co-expressed network figures of SLC2A2–4 are in the Supplementary materials (Fig. S1, **S2**)  Additional file 7: Table S2. LLS scores of gene co-expression analyses for SLC2A1–4 in COEXPEDIA
Genes (21): ADAM23, ALDOB, ANK1, AQP5, BHLHE40, CFHR2, FECH, FOSL2, GYPB, HRG, MAT1A, MCL1, MYL4, NR4A2, PFKFB1, PLAUR, SERPINC1, SH2D3C, SLC6A8, TRIM10, TTYH2

Column: 12885_2021_Article_8763.nxml--p
Caption: Finally, we analyzed the possible association among SLC**2**  Results (p-values) of gene pairwise correlation analyses in GEPIA (data in the top right part of the table) and LinkedOmics (data in the bottom left part of the table). Data representing significant correlation between genes are shown in bold (*: p < 0.05, **:p < 0.01)SLC2A1SLC2A2SLC2A3SLC2A4RB1
Genes (5): RB1, SLC2A1, SLC2A2, SLC2A3, SLC2A4
